Paper: PMC13683944
Gene lists read by software from the paper's tables and supplementary files (Rummagene). Names were converted to human gene symbols, whatever the organism studied; row order is not kept.

Column: v1.xml-Table_3-Item
Genes (7): KRT1, KRT7, KRT4, KRT10, KRT9, KRT5, KRT3
